Paper: PMC11263537
Gene lists read by software from the paper's tables and supplementary files (Rummagene). Names were converted to human gene symbols, whatever the organism studied; row order is not kept.

Column: 41408_2024_1103_MOESM1_ESM.docx-2-ABL1
Genes (7): AKT2, APC, AKT1, ASXL1, ATM, ATRX, AKT3

Column: 41408_2024_1103_MOESM1_ESM.docx-2-BCOR
Genes (7): CDKN2A, CSF3R, CEBPA, BCR, CBL, CALR, CSF1R

Column: 41408_2024_1103_MOESM1_ESM.docx-2-CUX1
Genes (7): ETV6, EWSR1, DNMT3A, ERG, EP300, FGFR1, EZH2

Column: 41408_2024_1103_MOESM1_ESM.docx-2-FIP1L1
Genes (7): GATA3, GATA2, IDH1, IDH2, FLT3, HRAS, GATA1

Column: 41408_2024_1103_MOESM1_ESM.docx-2-IKZF1
Genes (7): JAK3, JAK1, JAK2, KMT2D, KMT2A, KRAS, KIT

Column: 41408_2024_1103_MOESM1_ESM.docx-2-MET
Genes (7): MSH2, NPM1, NRAS, MTOR, NF1, MPL, MYC

Column: 41408_2024_1103_MOESM1_ESM.docx-2-NSD1
Genes (7): PIK3CA, PDGFRA, PTCH1, NUP98, PDGFRB, PRDM1, PHF6

Column: 41408_2024_1103_MOESM1_ESM.docx-2-PTEN
Genes (7): SETBP1, RUNX1, RB1, RUNX1T1, SF3B1, PTPN11, RARA

Column: 41408_2024_1103_MOESM1_ESM.docx-2-SMC3
Genes (7): STAT5B, TET2, STAT6, SRSF2, STAT3, STAT5A, STAG2

Column: 41408_2024_1103_MOESM1_ESM.docx-2-TP53
Genes (7): ZRSR2, U2AF1, XPO1, CBFB, MYH11, PML, WT1

Column: 41408_2024_1103_MOESM1_ESM.docx-2-RAD21
Genes (7): KDM6A, SMO, KDM2B, BCL2, KDM5A, SMC1A, SRC
